Paper: PMC3666437
Source: Rummagene, which extracts columns of genes from supplementary tables. Genes are given as human symbols even where the study used another organism, and not in the table's order.

Column: ECAM2013-510208.nxml--Genes
Caption: SMAD3, GNB1, MYC, and SRC (Figure 8). The degrees of hubs were listed in **Table 9**  The degrees of hubs of the PPI networkE2F1SMAD3GNB1MYCSRC
Genes (5): AKT1, HDAC1, TP53, MAPK14, EP300

Column: ECAM2013-510208.nxml--Genes_1; ECAM2013-510208.pdf-12-Genes
Caption: SMAD3, GNB1, MYC, and SRC (Figure 8). The degrees of hubs were listed in **Table 9**  The degrees of hubs of the PPI networkE2F1SMAD3GNB1MYCSRC
Genes (5): GNB1, SRC, SMAD3, MYC, E2F1

Column: ECAM2013-510208.pdf-15-Unnamed_0
Genes (17): CXCL10, CX3CL1, CXCL6, CXCL16, XCL2, PF4, PPBP, CXCL12, CXCL5, XCL1, CXCL8, CXCL1, CXCL14, CXCL2, CXCL13, CXCL11, CXCL9

Column: ECAM2013-510208.pdf-15-Unnamed_1
Genes (18): XCR1, CCL28, CCL24, ACKR3, CCL26, CCL19, CCL21, CCL14, CCL22, CCL4, CCL11, CCL15, CCL16, CCL1, CX3CR1, CCL20, CCL5, CCL17

Column: ECAM2013-510208.pdf-15-Unnamed_2
Genes (10): CCR2, CCR4, CCR8, CCR9, CCR5, CCR3, CCR6, CCR1, CCR7, CCR10

Column: ECAM2013-510208.pdf-15-Unnamed_3
Genes (11): IL11, LIF, IL13, CLCF1, IL6, IL4, OSM, CTF1, CNTF, LEP, CSF3

Column: ECAM2013-510208.pdf-15-Unnamed_5
Genes (11): CSF2, IL7, IL4, IL3, IL9, IL2, IL5, GH2, TSLP, GH1, IL15

Column: ECAM2013-510208.pdf-15-Unnamed_7
Genes (18): EDA, CD40LG, FASLG, TNFSF18, TNFSF15, LTA, TNFSF9, CD70, TNFSF8, TNFSF13, TNFSF14, TNFSF12, TNFSF10, TNFSF11, LTB, TNFSF4, TNFSF13B, TNF

Column: ECAM2013-510208.pdf-15-TGFB1
Genes (14): TGFB2, IL17B, IL25, IL1A, IL1B, INHBC, TGFB3, BMP7, INHBB, IL17A, GDF5, BMP2, AMH, INHBA

Column: ECAM2013-510208.pdf-15-Unnamed_9
Genes (14): IL1R2, BMPR1B, ACVR2B, IL1RAP, TGFBR1, BMPR2, ACVR1B, ACVR1, ACVR2A, IL17RB, BMPR1A, AMHR2, TGFBR2, IL1R1
